Paper: PMC11009469
Source: Rummagene, which extracts columns of genes from supplementary tables. Genes are given as human symbols even where the study used another organism, and not in the table's order.

Column: bbae161.nxml-Table_4-Rank_candidate_gene
Genes (10): PTGS2, FAS, HLA-DRB1, IL1B, GCK, IL6, IFNA2, KCNJ11, HMOX1, IL2RA
